Paper: PMC12003167
Source: Rummagene, which extracts columns of genes from supplementary tables. Genes are given as human symbols even where the study used another organism, and not in the table's order.

Column: 41586_2025_8670_MOESM1_ESM.pdf-4-Unnamed_0
Genes (10): PLAC8, C3, BBS9, C2, C7, C9, C12orf57, SUPT20H, C4A, C5
